Paper: PMC6331428
Source: Rummagene, which extracts columns of genes from supplementary tables. Genes are given as human symbols even where the study used another organism, and not in the table's order.

Column: fonc-08-00662.nxml--Gene_symbol
Caption: (Shai Brain, Murat Brain, and Brendel Brain 2) were recorded and summarized in Table **1**  Levels of candidate genes in GBM tissues compared to normal brainNHP2L1PSMB2PSMD1RANRPL23ARPS13RPS15ARPS7UBBKPNB1KPNA2
Genes (11): PSMB2, RPS7, RPS15A, SNU13, UBB, PSMD1, RAN, RPL23A, KPNB1, KPNA2, RPS13
